Paper: PMC8027281
Gene lists read by software from the paper's tables and supplementary files (Rummagene). Names were converted to human gene symbols, whatever the organism studied; row order is not kept.

Column: main.nxml--Gene_Symbol
Caption: were significantly associated with the overall survival of GC patients in the TRN set (**Table 2**)  Result of the univariate CoxADAM12ADAMTS12BCL11BCCL14CD36CDACDH2COL4A1CXCR4DAB2RGS1NRP1LGALS1MMDFN1F13A1LAMC1GLIPR1FSTL1FAM198BGPR183FZD2UPP1SELL
Genes (24): ADAM12 ADAMTS12 BCL11B CCL14 CD36 CDA CDH2 COL4A1 CXCR4 DAB2 F13A1 FN1 FSTL1 FZD2 GASK1B GLIPR1 GPR183 LAMC1 LGALS1 MMD NRP1 RGS1 SELL UPP1
